Paper: PMC8869545
Gene lists read by software from the paper's tables and supplementary files (Rummagene). Names were converted to human gene symbols, whatever the organism studied; row order is not kept.

Column: biomedicines-10-00332.nxml--Molecular_Target
Caption: outcome has spawned numerous attempts to identify new interacting partners with synthetic lethal properties (**Table 2**)  Interactive gene-pairs for synthetic lethality targeting [47,61,64,65,66,67,68,69,70,71,72]POLD1BRCA1, BRCA2BRCA1, BRCA2, FANCD2BRCA1BRCA2IDH1, IDH2RNASEH2A, RNASEH2BAMBRA1RB1ATRX
Genes (7): SKP2, ATR, FEN1, ATM, WEE1, PARP1, CHEK1
